Paper: PMC12126806
Source: Rummagene, which extracts columns of genes from supplementary tables. Genes are given as human symbols even where the study used another organism, and not in the table's order.

Column: main.nxml-Table_1-Symbol
Genes (41): AREG B3GAT2 B3GNT6 BBX CIBAR1 CIMAP1C DPPA4 ELOVL4 FSCB GRIA1 LRATD2 M6PR MINDY2 NLGN1 NR0B1 NSDHL NWD1 OPCML PDE5A POLA1 POLR3K PRIM2 PSAT1 PTCHD4 PTP4A1 PTPRF RAG2 RBM11 RHOU RPS6KA4 SAMSN1 SARDH SLC30A5 SYNPR SYT1 TFB1M THBS2 TMEM140 TMX4 USP13 VSTM2A

Column: main.nxml-Table_2-Symbol
Genes (46): ATP1B1 BAZ2B BBS9 C2CD4B CCDC3 CCDC82 CDH20 CDIN1 CHD1L DCAF12 DHX15 FAM181B FAM241B FBXO3 FOLH1 FUT8 GPR180 GRIK4 HS6ST2 IDH3A KCNA4 LRATD2 MED13L MMUT MTMR7 NFATC1 NOX4 NT5E PABIR2 PANX1 PCDH10 PGR POLR3K PRMT6 RCHY1 SGCD SLC25A53 SMIM10 SPACA7 SPATA6 THAP6 TLR5 TMEM183A TMX4 VSTM2A ZNF75D
